Paper: PMC8744902
Gene lists read by software from the paper's tables and supplementary files (Rummagene). Names were converted to human gene symbols, whatever the organism studied; row order is not kept.

Column: ijms-23-00067.nxml--Protein
Caption: available at [27]. The strongest 40 Dab values of this list are shown in **Table 2**  List of 40 top protein pairs (a,b) with strongest sensitivity matrix element Dab, with a belonging to the subgroups of up- or down-proteins and b belonging to the subgroups of TGF-β and X-proteins. The first column gives the ranking index Ks of Dab matrix elements ordered by a decreasing value, the second to fourth columns provide the Kg,Ku,d indexes and the name of the protein (a), the fifth to seventh columns provide the Kg,Kt,x indexes and the name of the protein (b), and the eighth column shows the value of Dab. See also Figure 5, which shows a color density plot for all matrix elements Dab, and Table 1 for the list of considered proteins. An ordered list of all 560 values of sensitivity influence values Dab of TGF-β or X-proteins (for “b”) on up-/down proteins (for “a”) is available at [27]CLEC3BGALNT3C1QTNF3SCARA5SLC10A6MYOCLAMA1FMO2GFRA1FGF21RAPGEF4CXCL5ADAMTS8PEG10HMGCS2IL11DNERMEGF6LGI2TNFSF18IL1R2ANO4GPR88ACSBG1ADAMTS16SV2BHTR2BCDH10OLFM2SELENBP1FMO1IFITM1COX4I2
Genes (33): ACSBG1, ADAMTS16, ADAMTS8, ANO4, C1QTNF3, CDH10, CLEC3B, COX4I2, CXCL5, DNER, FGF21, FMO1, FMO2, GALNT3, GFRA1, GPR88, HMGCS2, HTR2B, IFITM1, IL11, IL1R2, LAMA1, LGI2, MEGF6, MYOC, OLFM2, PEG10, RAPGEF4, SCARA5, SELENBP1, SLC10A6, SV2B, TNFSF18
